Paper: PMC12120721 (part 1 of 2)
Gene lists read by software from the paper's tables and supplementary files (Rummagene). Names were converted to human gene symbols, whatever the organism studied; row order is not kept.

Column: ADVS-12-2411752-s001.xlsx-Data_S10-Data_S10_DEGs_in_SFRP5_epithelial_ecotypes_Invaginate_env_vs_UM_niche
Genes (1375): A2M A4GALT ABCB8 ABCF3 ACAD9 ACADVL ACE ACSL5 ACSS2 ACTA2 ACTB ACTG1 ACTG2 ACTN1 ACTN4 ACTR10 ACTR1A ACTR2 ADAM12 ADAMTS14 ADAMTS9 ADCYAP1R1 ADGRB1 ADGRG1 ADIRF AEBP1 AGPAT2 AGR2 AGR3 AHSA1 AIFM1 AKAP19 ALDH18A1 ALDH2 ALG14 ALKAL2 AMD1 AMFR ANAPC16 ANAPC4 ANGEL2 ANK2 ANKRD54 ANO1 ANTKMT ANXA11 ANXA2 ANXA5 ANXA6 AP2M1 APLP2 APMAP APOD APOL1 APP APRT AQP5 AR ARF1 ARF3 ARF4 ARGLU1 ARHGDIA ARL1 ARL2 ARL3 ARL6IP4 ARMCX3 ARPC1B ARPC3 ARPC4 ASIC2 ASL ASRGL1 ATP1B1 ATP1B3 ATP2A2 ATP2B4 ATP5F1A ATP5F1B ATP5F1D ATP5F1E ATP5IF1 ATP5MC1 ATP5MC2 ATP5MC3 ATP5ME ATP5MF ATP5MG ATP5MJ ATP5MK ATP5PB ATP5PD ATP5PF ATP5PO ATP6AP1 ATP6V0B ATP6V0C ATP6V0D1 ATP6V0E1 ATP6V1C2 ATP6V1E1 ATP8B3 AUP1 AURKAIP1 B2M B4GALNT3 B4GALNT4 B4GALT1 B4GALT5 BANF1 BBLN BCAM BCAP31 BCL2 BEX3 BGN BHLHE41 BLOC1S1 BMI1 BMPR1B BNC2 BOK BRD7 BRK1 BSG BTF3 BTF3L4 BTG3 BUB3 C11orf96 C12orf57 C17orf58 C19orf33 C19orf53 C1QB C3 C5orf24 C6orf89 CA12 CADM1 CALD1 CALM1 CALM2 CALM3 CALR CALU CANX CAPN1 CAPN12 CAPNS1 CAPS CAPSL CAPZB CARS1 CAVIN1 CBX3 CC2D2A CCDC107 CCDC124 CCDC146 CCDC78 CCDC80 CCN1 CCND2 CCT3 CCT5 CD109 CD151 CD24 CD2BP2 CD36 CD46 CD63 CD74 CD81 CD9 CD99 CDC37 CDC42 CDC42EP3 CDC42EP5 CDC50A CDH1 CDH11 CDK2AP1 CDK2AP2 CEACAM21 CENPX CFAP144 CFAP276 CFH CFI CFL1 CGNL1 CHCHD10 CHCHD2 CHI3L1 CHMP2A CHMP3 CHPF CHRDL2 CHSY1 CHTOP CIB1 CIMAP1B CIMAP3 CIRBP CISD3 CITED4 CLDN3 CLDN5 CLEC11A CLIC1 CLIC6 CLSTN1 CLTA CLTB CLTC CLU CMTM6 CMTM7 CNN1 CNN3 CNPY2 COL12A1 COL15A1 COL16A1 COL18A1 COL1A1 COL1A2 COL21A1 COL27A1 COL4A2 COL5A1 COL6A1 COL6A2 COL6A3 COLEC12 COMMD6 COPB1 COPE COPS9 CORO1B COTL1 COX4I1 COX5A COX5B COX6A1 COX6B1 COX6C COX7A2 COX7B COX7C COX8A COXFA4 CPM CPXM1 CRABP2 CREB3L4 CRIP1 CRIP2 CRISPLD1 CROCC2 CRTAP CSDE1 CSRP1 CST3 CTBP1 CTNNA1 CTSB CTSC CTSD CTSH CTSL CTXN1 CUEDC1 CUTA CUX1 CXCL12 CYB561 CYB5R3 CYBA CYC1 CYCS CYP1B1 CYSTM1 DAD1 DAG1 DAPK3 DAZAP1 DBN1 DBNDD2 DCDC2 DCTN1 DCTPP1 DDAH2 DDB1 DDOST DDT DDX17 DDX24 DDX3X DDX5 DEFB1 DEGS2 DENND2B DES DGAT1 DHRS3 DIAPH1 DIO2 DMAC1 DMBT1 DMKN DNAJA1 DNAJB1 DNAJC10 DNAJC3 DNAJC4 DNPH1 DPM2 DPM3 DPYSL3 DST DUSP1 DUSP23 DYNLL1 DYNLL2 DYNLRB2 EBP ECH1 ECI1 ECI2 ECM1 EDF1 EEF1A1 EEF1B2 EEF1D EEF1G EEF2 EEIG1 EFEMP2 EGFR EHBP1L1 EHD2 EIF1 EIF2S3 EIF3B EIF3H EIF3I EIF3K EIF3L EIF4A1 EIF4A2 EIF4G2 EIF4H EIF5A EIF6 ELAPOR1 ELAVL1 ELF3 ELOB ELOVL5 ELP2 EMC10 EMID1 EMILIN1 EMX2 ENG ENO1 ENPP3 ENSA ENTPD2 ENTPD3 EPB41L2 EPCAM EPDR1 EPN1 EPS8L1 ERI3 ERLN ERP29 ERRFI1 ETFB EWSR1 EYA2 EZR FABP6 FADS2 FAM234A FAM3C FARP1 FAU FBF1 FBLN1 FBN1 FBRS FBXO21 FCGRT FGFR1 FGFR2 FH FHL2 FIS1 FKBP10 FKBP1A FKBP4 FKBP8 FLNA FLNB FLNC FLOT1 FMOD FNDC3B FOS FOSB FOXJ1 FOXL2 FOXL2NB FREM1 FTH1 FTL FUS FXYD3 G6PC3 GABARAP GADD45GIP1 GALNT10 GALNT12 GALNT4 GALNT7 GANAB GAPDH GAS6 GBF1 GJA1 GLG1 GLI1 GLUL GLYR1 GNAI2 GNAS GNB1 GNB2 GNB5 GNG5 GOLM1 GPAA1 GPI GPR107 GPX4 GRAMD2B GRINA GRK2 GRN GSDMD GSTK1 GSTP1 GTF2I GUK1 GUSB H1-10 H1-2 H2AC8 H2AJ H2AZ1 H2AZ2 H2BC21 H2BC5 H3-3A H3-3B HACL2 HADH HDGF HDLBP HES1 HES4 HES6 HEY2 HIC1 HIF1A HIGD2A HINT1 HIPK3 HK1 HLA-A HLA-B HLA-C HLA-DMA HLA-DOB HLA-DPA1 HLA-DRA HLA-DRB1 HLA-DRB5 HLA-E HM13 HMG20B HMGB1 HMGCR HMGN1 HMGN2 HNRNPA0 HNRNPA1 HNRNPA2B1 HNRNPA3 HNRNPAB HNRNPC HNRNPDL HNRNPF HNRNPK HNRNPL HNRNPM HOATZ HOXB4 HOXB5 HPCAL1 HPN HS3ST1 HSBP1 HSP90AA1 HSP90AB1 HSP90B1 HSPA1A HSPA1B HSPA2 HSPA5 HSPA8 HSPB1 HSPE1 HSPG2 HTRA1 HYOU1 ID1 ID3 ID4 IDH1 IDO1 IER3 IER5L IFI27 IFI27L2 IFI35 IFI6 IFITM2 IFITM3 IGF1 IGF1R IGFBP4 IGFBP5 IGFBP7 IHH IL17RB IL20RA IL33 ILF2 ILF3 ILK INO80E INTS1 IQGAP1 IQSEC2 IRAG1 IRF2BP2 IRS1 ISG15 ISLR ISOC1 ITGB1 ITGB5 ITIH5 ITM2B ITM2C ITPK1 JAG1 JAM2 JTB JUN JUNB JUND JUP KAZALD1 KCNC3 KCNF1 KCNK15 KCNK6 KCNN4 KCNQ1 KDELR1 KDELR2 KDM4B KIF12 KIZ KLK1 KMO KRT19 KRT23 KRTCAP2 LAMA4 LAMC2 LAMP1 LAMTOR4 LAMTOR5 LAPTM4A LAPTM4B LARP1 LGALS1 LGALS3 LGALS3BP LGALS9 LIMS1 LIMS2 LIPA LITAF LMAN1 LMAN2 LMNA LPCAT3 LRG1 LRP1 LRP10 LRP4 LRRC23 LRRC26 LRRC46 LRRC59 LSM7 LTBP3 LTBP4 LUM LY6E LYZ LZTFL1 MACF1 MAGED1 MAGED2 MAN2C1 MANF MAP1LC3A MARCKS MARCKSL1 MARVELD3 MATN2 MBOAT1 MDH2 MDK MECOM MED24 METRN METTL9 MFAP2 MFSD2A MGP MGST3 MICAL3 MICOS10 MICOS13 MIF MLEC MLF2 MLLT6 MLPH MMP11 MMP26 MMP7 MORF4L1 MORF4L2 MPI MPRIP MPST MRAP2 MRC2 MRGPRF MRPL12 MRPL17 MRPL23 MRPL24 MRPL33 MRPL52 MRPL54 MRPL57 MRPS12 MRPS18B MSN MSX1 MT-CO2 MT-CO3 MT1E MT1F MT2A MTCH1 MTCL1 MTHFD1 MUC16 MYDGF MYH11 MYH9 MYL12A MYL12B MYL6 MYL6B MYL9 MYLIP MYLK MYO1C MYOCOS MZT2A MZT2B NAA38 NACA NARS1 NAXE NBL1 NDFIP1 NDN NDUFA1 NDUFA11 NDUFA12 NDUFA13 NDUFA2 NDUFA3 NDUFA7 NDUFA8 NDUFAB1 NDUFAF3 NDUFAF8 NDUFB1 NDUFB10 NDUFB11 NDUFB2 NDUFB4 NDUFB6 NDUFB7 NDUFB9 NDUFC1 NDUFS5 NDUFS6 NDUFS7 NDUFS8 NDUFV1 NDUFV2 NECTIN2 NEDD8 NENF NET1 NFE2L1 NFE2L2 NFYC NGRN NHERF1 NHP2 NHSL2 NICOL1 NIPSNAP2 NME1 NME2 NME3 NMRK1 NONO NOP53 NOSIP NOSTRIN NPAS3 NPDC1 NPM1 NPR2 NR1H2 NRBP1 NRDC NRIP1 NRXN2 NT5C NT5DC2 NTN1 NTPCR NUCKS1 NUCLEOLIN NUDC NXN OAF OAZ1 OGDHL OGFOD3 OLFM1 OLFML3 OMG OS9 OST4 OSTC OSTF1 OTUB1 OTUB2 OVGP1 P3H3 P4HB PALLD PALMD PAM PAMR1 PARK7 PARP1 PARVA PATZ1 PAXX PBX1 PBXIP1 PCBP1 PCBP2 PCOLCE PDCD6 PDIA3 PDIA4 PDIA6 PDLIM4 PDLIM5 PDLIM7 PEBP1 PEMT PENK PERP PET100 PFDN5 PFDN6 PFKL PFN1 PGAM1 PGBD5 PGGHG PGK1 PGLS PGR PGRMC1 PHB1 PHLDB1 PHPT1 PIERCE1 PIGR PIGT PITPNM1 PKD1 PKDCC PKHD1L1 PKM PKP4 PLA2G4F PLAUR PLD3 PLEKHH1 PLEKHO1 PLOD1 PLOD3 PLPP2 PLTP PLXNB2 PLXND1 PMAIP1 PMEPA1 PMP22 PODXL PODXL2 POLR2A POLR2E POLR2I POLR2K POLR2L POR PORCN POSTN PPCS PPDPF PPIA PPIB PPIC PPP1CA PPP1R14B PPP1R15A PPP1R1B PPP2R1A PPP2R2C PRCP PRDX1 PRDX2 PRDX4 PRDX5 PRDX6 PRICKLE2 PRKACA PRKAR1A PRKCSH PRNP PROM1 PRPF19 PRR15 PRRX1 PSAP PSD PSENEN PSMA3 PSMA7 PSMB1 PSMB3 PSMB4 PSMB5 PSMB6 PSMB7 PSMC2 PSMC3 PSMC4 PSMD3 PSMD4 PSMD8 PSME1 PSME2 PTBP1 PTCH1 PTGDS PTGES3 PTGIS PTMA PTMS PTOV1 PTPA PTPN18 PTTG1IP PUF60 QPRT RAB11A RAB11B RAB14 RAB1A RAB1B RAB25 RAB5C RAB7A RABAC1 RACK1 RAD23A RAI14 RALY RAMP1 RAN RANBP3 RANGRF RARA RARRES2 RASSF2 RASSF4 RBBP7 RBM15B RBM3 RBM8A RBP1 RBP7 RBX1 RCN1 RDH10 RERE RESF1 RGL3 RGMA RHBDD2 RHOA RHOB RHOC RHOF RILPL2 RNASEK RNF11 RNF181 RNF7 RNPS1 ROMO1 RPL10 RPL10A RPL11 RPL12 RPL13 RPL13A RPL14 RPL15 RPL17 RPL18 RPL18A RPL19 RPL21 RPL22 RPL22L1 RPL23 RPL23A RPL24 RPL26 RPL27 RPL27A RPL28 RPL29 RPL3 RPL30 RPL31 RPL32 RPL34 RPL35 RPL35A RPL36 RPL36A RPL36AL RPL37 RPL37A RPL38 RPL39 RPL4 RPL41 RPL5 RPL6 RPL7 RPL7A RPL8 RPL9 RPLP0 RPLP1 RPLP2 RPN1 RPN2 RPS10 RPS11 RPS12 RPS13 RPS14 RPS15 RPS15A RPS16 RPS17 RPS18 RPS19 RPS19BP1 RPS2 RPS20 RPS21 RPS23 RPS24 RPS25 RPS27 RPS27A RPS27L RPS28 RPS29 RPS3 RPS3A RPS4X RPS5 RPS6 RPS7 RPS8 RPS9 RPSA RRBP1 RSL1D1 RSPH1 RTL8C RTN3 RUVBL2 S100A11 S100A16 S100A6 SAR1A SART1 SAT1 SCAMP2 SCAND1 SCARA3 SCARB1 SCGB1D2 SCGB2A1 SCGB3A1 SDC4 SDF2L1 SDF4 SDK2 SEC11A SEC11C SEC24C SEC31A SEC61A1 SEC61B SEC61G SEL1L3 SELENOF SELENOH SELENOM SELENON SELENOW SEM1 SEMA3B SEPTIN2 SEPTIN7 SEPTIN9 SERF2 SERINC2 SERP1 SERPINA1 SERPINA5 SERPINA6 SERPING1 SERPINH1 SESN3 SET SF3B2 SF3B5 SFRP1 SFRP4 SFRP5 SFXN2 SGCB SH3BGRL3 SH3PXD2A SHC2 SHISA5 SIVA1 SKP1 SLC11A2 SLC15A2 SLC16A9 SLC1A4 SLC1A5 SLC25A1 SLC25A11 SLC25A3 SLC25A35 SLC25A6 SLC26A2 SLC30A5 SLC34A2 SLC35B1 SLC38A10 SLC38A2 SLC38A5 SLC39A6 SLC39A7 SLC43A1 SLC46A2 SLC47A1 SLC7A1 SLIRP SLPI SMARCB1 SMDT1 SMIM14 SMIM22 SMTN SND1 SNF8 SNRNP70 SNRPB SNRPD2 SNRPE SNRPF SNRPG SNRPN SNU13 SNX17 SNX3 SOD1 SOX17 SOX4 SPARC SPARCL1 SPATA20 SPCS2 SPCS3 SPDEF SPECC1 SPEG SPG21 SPIN1 SPINT2 SPMIP6 SPON2 SPTBN1 SPTLC2 SRM SRP14 SRPRB SRSF1 SRSF3 SRSF9 SSR1 SSR2 SSR3 SSR4 SSU72 ST14 STARD10 STARD7 STAT2 STAT5B STAT6 STEAP3 STEAP4 STK33 STMP1 STOM STUB1 STX18 STX5 SUB1 SUCLG1 SUFU SUMO2 SURF4 SYNCRIP SYNGR2 SYTL4 SZRD1 TACSTD2 TADA3 TAF10 TAFA5 TAGLN TAGLN2 TAPBP TARDBP TAX1BP1 TAX1BP3 TBCB TCF25 TCTN1 TECR TEK TEX264 TFF3 TGFB1I1 TGFB3 TGIF2 TGM2 THY1 TIMM13 TIMM17B TIMM8B TIMP1 TIMP2 TKT TLE3 TLE5 TLN1 TM4SF1 TM9SF2 TMA7 TMBIM4 TMBIM6 TMED10 TMED2 TMED4 TMED7 TMED9 TMEM101 TMEM106C TMEM109 TMEM120B TMEM123 TMEM132A TMEM147 TMEM165 TMEM178A TMEM205 TMEM214 TMEM248 TMEM258 TMEM50A TMEM98 TMSB10 TMSB4X TNFRSF1B TNFRSF21 TNFSF10 TNIP1 TNS3 TOB1 TOMM20 TOMM22 TOMM6 TOMM7 TP53 TPI1 TPM1 TPM2 TPM3 TPM4 TPPP3 TPRA1 TPT1 TRAF3IP2 TRAM1 TRAPPC1 TRAPPC5 TRH TRIM25 TRIM28 TRIM8 TRIP6 TRIR TRMT112 TRMT9B TRPM4 TSKU TSPO TST TTC3 TUBA1A TUBA1B TUBB TUBB4B TUFM TXN TXN2 TXNDC15 TXNDC5 TXNL1 TXNL4A TYMP U2AF2 UBA52 UBB UBC UBE2D3 UBE2E1 UBE2M UBL5 UBTF UBXN10 UQCC2 UQCR10 UQCR11 UQCRB UQCRC1 UQCRH UQCRQ VARS1 VCAN VCP VEGFA VIM VKORC1 VPS13D VPS28 VPS51 VWA3A VWA8 WASHC1 WBP11 WDR83OS WFDC1 WFDC2 WTAP WWTR1 XBP1 XG XRCC5 XRCC6 YIF1A YLPM1 YWHAE YWHAQ YWHAZ ZBTB38 ZCCHC12 ZFP36 ZFP36L1 ZFP36L2 ZMYND10 ZNF3 ZNF516 ZNF532 ZNF704 ZNHIT1 ZSCAN31 ZYX

Column: ADVS-12-2411752-s001.xlsx-Data_S11-Data_S11_DEGs_in_IGFBP3_stromal_ecotypes_Invaginate_env_vs_UM_niche
Genes (1983): A1BG A2M A4GALT AARS1 ABCB8 ABCF1 ABHD17A ABL1 ABTB1 ACAD9 ACADVL ACAP3 ACBD6 ACKR1 ACSL5 ACTA2 ACTB ACTG1 ACTG2 ACTN1 ACTN4 ACTR1A ACTR2 ADAM33 ADAMTS1 ADAMTS19 ADAMTS7 ADAMTS8 ADAMTS9 ADAR ADD1 ADGRE5 ADGRL1 ADH1B ADIRF ADISSP ADRM1 AEBP1 AFAP1 AFAP1L2 AFF3 AGPAT1 AGPAT2 AGPS AHCYL1 AHSA1 AK2 AK3 AKNA AKR7A2 AKT2 ALDH1A2 ALDH1A3 ALDH6A1 ALDH7A1 ALDOA ALKBH7 ALPL ANAPC11 ANK2 ANKRD10 ANTKMT ANTXR1 ANXA2 ANXA5 ANXA6 AOC3 AOPEP AP1M1 AP2A1 AP2M1 AP2S1 AP3S2 APBA2 APBB1 APCDD1 APEH APLP2 APOC1 APOE APRT AQP1 AR ARCN1 ARF1 ARF4 ARF5 ARFGAP1 ARFGAP2 ARFRP1 ARHGAP8 ARHGDIA ARHGEF3 ARL15 ARL2 ARL3 ARL6IP4 ARLN ARMC5 ARPC1B ARPC4 ARPP19 ASIC2 ASMTL ASS1 ATAD3B ATF3 ATG101 ATG9A ATN1 ATOX1 ATP1B3 ATP2A2 ATP2B4 ATP5F1A ATP5F1B ATP5F1E ATP5IF1 ATP5MC1 ATP5MC2 ATP5MC3 ATP5ME ATP5MF ATP5MG ATP5MJ ATP5PF ATP5PO ATP6AP1 ATP6AP2 ATP6V0A1 ATP6V0B ATP6V0C ATP6V0D1 ATP6V0E1 ATP6V1D ATP6V1F ATP8B2 ATRAID AURKAIP1 AXL B2M B3GAT3 B4GALNT3 B4GALNT4 B4GALT2 B4GALT5 B4GALT7 BABAM1 BACC1 BAD BAG2 BANF1 BBLN BCAP31 BCAR1 BCHE BCKDHA BCKDK BCL2 BCL7C BEX3 BLOC1S1 BLVRB BMP1 BMP7 BNC2 BOK BPNT2 BRD2 BRI3 BRK1 BSG BST2 BTF3 BTG1 BTG3 BZW1 C11orf24 C11orf58 C11orf96 C12orf57 C17orf58 C19orf53 C1QB C1QBP C1orf122 C22orf39 C2CD4C C3 C5orf15 CA11 CA12 CACNA1H CACNB3 CADM1 CADM4 CALD1 CALM1 CALM2 CALM3 CALR CALU CAMK2N1 CAMSAP2 CANX CAPN1 CAPNS1 CAPS CAPZB CARM1 CASKIN2 CAV1 CAVIN1 CAVIN3 CBLN1 CBX3 CBX6 CBY1 CCAR2 CCDC102A CCDC107 CCDC12 CCDC124 CCDC74B CCDC80 CCDC85B CCL14 CCM2 CCN1 CCN4 CCND2 CCNY CCS CCT3 CCT4 CCT5 CCT7 CD151 CD24 CD248 CD276 CD2BP2 CD36 CD44 CD55 CD59 CD63 CD74 CD81 CD99 CD99L2 CDC37 CDC42 CDC42BPB CDC42EP1 CDC42EP2 CDC42EP3 CDC42EP4 CDH11 CDH13 CDK16 CDK2AP1 CDK2AP2 CDK4 CDKN1B CEBPD CENPB CERCAM CERK CES1 CETN2 CFL1 CGNL1 CHCHD10 CHCHD2 CHCHD5 CHD3 CHDH CHID1 CHKA CHLSN CHMP3 CHPF CHRDL2 CHST11 CHST2 CHSY1 CHTOP CIAO2B CIB1 CIRBP CISD3 CKAP4 CKB CLCN7 CLEC11A CLIC1 CLIC4 CLMP CLSTN1 CLTA CLTB CLTC CLU CMIP CMTM3 CNDP2 CNN1 CNN3 CNOT3 CNP CNPY2 CNPY3 COA8 COL12A1 COL15A1 COL16A1 COL18A1 COL1A1 COL1A2 COL21A1 COL23A1 COL27A1 COL5A1 COL6A1 COL6A2 COL6A3 COLEC12 COLGALT1 COMMD4 COMMD6 COMTD1 COPE COPS6 COPS8 COPS9 COPZ1 COPZ2 CORO1B CORO1C COTL1 COX14 COX4I1 COX5B COX6A1 COX6B1 COX6C COX7A1 COX7A2 COX7B COX7C COX8A COXFA4 CPE CPM CPQ CPSF1 CPXM1 CRABP2 CRELD1 CRELD2 CRIP1 CRIP2 CRTAP CSDC2 CSDE1 CSK CSRP1 CST1 CST3 CST4 CTBP1 CTDSP1 CTNNB1 CTSB CTSD CTSH CTSL CTTN CTXN1 CUEDC1 CUEDC2 CUTA CUX1 CXCL12 CYB5R3 CYBA CYC1 CYGB CYP1B1 DACT3 DAD1 DAG1 DAP DAPK3 DAZAP1 DAZAP2 DBN1 DBNL DCHS1 DCTN1 DCTN2 DCTN3 DCTN5 DCTPP1 DDAH2 DDB1 DDOST DDRGK1 DDT DDX17 DDX39B DDX3X DDX5 DEGS1 DEGS2 DENND2A DENND2B DERL2 DES DEXI DGAT1 DGCR6L DGKZ DHRS4L2 DHX30 DHX9 DKK3 DLGAP4 DMAC1 DNAJA1 DNAJB1 DNAJB2 DNAJB6 DNAJB9 DNAJC10 DNAJC11 DNAJC15 DNAJC3 DNAJC8 DNMBP DNPH1 DPM2 DPM3 DPP6 DPT DPY19L1 DPYSL3 DRAP1 DST DSTN DTYMK DUSP1 DVL1 DYNC1I2 DYNLL1 DYNLL2 DYNLRB1 E4F1 EBF4 ECE1 ECH1 ECI1 ECM1 ECRG4 ECSIT EDF1 EDIL3 EDNRA EEF1A1 EEF1B2 EEF1D EEF1G EEF2 EEIG1 EFEMP2 EFNB1 EFS EGFL7 EGFR EGLN2 EGR1 EHBP1L1 EHD2 EID1 EIF3A EIF3B EIF3F EIF3G EIF3H EIF3K EIF3L EIF4A1 EIF4G1 EIF4G2 EIF5A EIF6 ELAVL1 ELOB ELOF1 ELP6 EMC10 EMD EMID1 EMILIN1 EMP3 EMX2 ENG ENO1 ENPP2 ENSA ENTPD2 EPDR1 EPHB4 EPHX1 EPN1 EPN2 ERGIC3 ERI3 ERN1 ERP29 ERRFI1 ERVK3-1 ESR1 ETFB ETS2 EVA1B EWSR1 EXOC3 EXOC7 EXT2 EXTL3 FAAP100 FAAP20 FADS2 FAHD2B FAM174C FAM20A FAM20C FAM234A FAM3A FAM3C FAM89B FARSA FASTK FAU FBL FBLN1 FBLN5 FBN1 FBRSL1 FBXL15 FBXL22 FBXO17 FBXW5 FCGRT FERMT2 FGFR2 FHIP2B FHL1 FHL2 FHL3 FIS1 FIZ1 FJX1 FKBP10 FKBP11 FKBP1A FKBP2 FKBP4 FKBP9 FLII FLNA FLNC FMOD FOS FOSB FOSL2 FOXL2 FOXL2NB FOXP4 FPGS FREM1 FTH1 FTL FUCA2 FUNDC2 FUS FXYD5 FXYD6 G6PC3 GABARAP GABBR1 GADD45G GADD45GIP1 GALNT2 GAMT GANAB GAPDH GAS1 GAS6 GBF1 GCLC GCSH GDF7 GDI1 GDI2 GET3 GFUS GGT5 GIPC1 GJA1 GJA4 GJC1 GLG1 GLI1 GMPPA GNA11 GNA12 GNAI2 GNB1 GNB2 GNG12 GNG5 GNLY GOLGA3 GOLGA8B GORASP2 GPAA1 GPC1 GPI GPS1 GPS2 GPX4 GRB2 GREB1 GREM2 GRIK5 GRINA GRK2 GRN GSDMD GSN GSTK1 GSTP1 GTF2I GTF3A GUCY1A2 GUK1 GUSB H1-10 H2AC6 H2AJ H2AZ2 H3-3A H3-3B H6PD HACL2 HCFC1R1 HDAC4 HDGF HDGFL2 HDLBP HES1 HES4 HIC1 HIF1A HIGD2A HINT1 HK1 HLA-A HLA-B HLA-C HLA-DOB HLA-DPA1 HLA-DRA HLA-DRB1 HLA-DRB5 HLA-E HLA-F HM13 HMCN2 HMGB1 HMGN1 HMGN2 HMGN3 HMGN4 HNRNPA0 HNRNPA1 HNRNPA2B1 HNRNPA3 HNRNPAB HNRNPC HNRNPDL HNRNPH1 HNRNPK HNRNPL HNRNPM HNRNPU HOXA11 HOXD10 HOXD11 HPCAL1 HPS1 HSBP1 HSF1 HSP90AA1 HSP90AB1 HSP90B1 HSPA1A HSPA1B HSPA2 HSPA5 HSPA8 HSPB1 HSPB6 HSPB7 HSPBP1 HSPE1 HSPG2 HSPH1 HTATSF1 HTRA1 HTRA3 HUWE1 HYAL2 HYOU1 ICMT ID1 ID3 IDH1 IDH2 IER3 IFI27 IFI27L2 IFI35 IFI6 IFITM1 IFITM2 IFITM3 IFRD2 IFT27 IGF1 IGFBP4 IGFBP5 IGFBP6 IHH IL17RB IL20RA IL33 ILF2 ILF3 ILK IMPDH2 INF2 INPPL1 INTS1 INTS11 IP6K1 IQGAP1 IRAG1 IRF8 IRS1 ISG15 ISLR ISOC1 ISOC2 ITGA5 ITGA6 ITGA7 ITGB1 ITGB5 ITGB8 ITM2A ITM2B ITM2C ITPA ITPK1 ITPKB JAM3 JMJD8 JTB JUN JUNB JUND KANK2 KAT5 KBTBD6 KCND3 KCNE4 KCNG1 KCNIP4 KCNK6 KCNMA1 KCNMB1 KCTD10 KCTD17 KDELR1 KDELR2 KDM1A KDM4B KDM7A KEAP1 KHDRBS1 KIF5B KLC1 KLF13 KLF2 KLHDC8B KLHL13 KLHL23 KLK1 KMT2C KRT18 KRT19 KRT8 KRTCAP2 KXD1 LAGE3 LAMA2 LAMA4 LAMB1 LAMP1 LAMTOR1 LAMTOR2 LAMTOR4 LAPTM4A LAPTM4B LBH LBR LDHB LEFTY2 LEMD2 LGALS1 LGALS3 LGALS3BP LGALS9 LHPP LIMS2 LIPA LITAF LMAN2 LMF2 LMNA LMOD1 LONRF2 LPAR1 LPCAT3 LPP LRIG1 LRP1 LRP10 LRPAP1 LRRC26 LRRC4B LRRFIP2 LSM10 LSM14A LSM2 LSM4 LSM7 LSP1 LTBP1 LTBP2 LTBP3 LTBP4 LUM LY6E LYZ LZTS2 MACF1 MAD2L2 MAF MAF1 MAFB MAGED1 MAGED2 MAGOH MAGT1 MAN2C1 MANBAL MANF MAP1LC3A MAP2K2 MAP2K6 MAP4 MAP7D1 MAPK10 MAPK1IP1L MAPKAPK2 MAPRE1 MARCKS MARCKSL1 MARVELD1 MAT2A MATN2 MAZ MBD3 MBD6 MCAM MCFD2 MCRIP1 MCTS1 MDH2 MDK ME3 MEA1 MED13 MED16 MED24 MEF2A MEGF8 MEIS1 MEIS2 MEIS3 METRN METRNL MFAP2 MFAP4 MFGE8 MFN2 MGMT MGP MGRN1 MGST3 MICAL1 MICAL3 MICALL1 MICOS10 MICOS13 MIF MIIP MITF MLEC MLF2 MLLT1 MLST8 MME MMP11 MMP2 MORF4L1 MORF4L2 MPRIP MPST MPZL1 MPZL2 MRC2 MRFAP1 MRGPRF MRPL12 MRPL14 MRPL20 MRPL23 MRPL24 MRPL27 MRPL28 MRPL33 MRPL38 MRPL4 MRPL43 MRPL52 MRPL54 MRPL57 MRPS10 MRPS18A MRPS21 MRPS24 MRPS26 MRPS34 MRPS7 MSL1 MSN MSRB2 MT-CO2 MT1E MT1X MT2A MTCH1 MTDH MTLN MTSS2 MVB12A MVP MX1 MXD4 MXRA7 MXRA8 MYADM MYDGF MYH11 MYH9 MYL12B MYL6 MYL6B MYL9 MYLK MYO1C MYOCOS MYOF MZT2A MZT2B NAA10 NAA38 NAA50 NACA NAGK NANS NAP1L1 NAPA NAT14 NAXE NBDY NBL1 NCAM1 NCLN NCOR2 NCS1 NCSTN NDN NDRG2 NDUFA1 NDUFA10 NDUFA11 NDUFA13 NDUFA2 NDUFA3 NDUFA6 NDUFA9 NDUFAB1 NDUFAF3 NDUFAF8 NDUFB1 NDUFB10 NDUFB11 NDUFB2 NDUFB3 NDUFB4 NDUFB6 NDUFB7 NDUFB8 NDUFB9 NDUFC1 NDUFS5 NDUFS6 NDUFS7 NDUFS8 NDUFV1 NDUFV2 NECTIN2 NEDD8 NELFB NELFE NENF NES NET1 NFATC4 NFE2L1 NFE2L2 NFIC NFIX NFKB2 NGFR NGRN NHERF1 NHP2 NHS NICOL1 NKG7 NME1 NME2 NME3 NOP53 NOP56 NOSIP NOTCH1 NPDC1 NPIPB15 NPLOC4 NPR2 NR1H2 NR2F2 NR4A1 NRBP1 NREP NRIP1 NRXN2 NSMF NT5C NT5C3B NT5DC2 NT5E NUBP2 NUCB1 NUCKS1 NUCLEOLIN NUDC NUDCD3 NUDT16L1 NUPR1 NXN OAF OAZ1 OAZ2 OBSL1 OCRL ODC1 OFD1 OGDH OGFR OLFM1 OLFML2A OLFML2B OLFML3 ORMDL3 OS9 OSBPL5 OSR1 OST4 OSTC OTUB1 OVGP1 P3H3 P3H4 P4HB PACS2 PACSIN3 PAIP2 PALLD PAM16 PAMR1 PAPOLA PAPSS1 PARK7 PARP1 PARVA PARVB PAWR PAX8 PAXX PBX1 PCBP1 PCBP4 PCDH18 PCED1A PCIF1 PCOLCE PCP2 PCSK1N PCYOX1 PDAP1 PDCD4 PDCD6 PDHB PDIA3 PDIA4 PDIA6 PDLIM2 PDLIM4 PDLIM7 PEBP1 PEF1 PEG3 PENK PEPD PER1 PES1 PET100 PFDN2 PFDN5 PFKL PFKP PFN1 PFN2 PGAM1 PGBD5 PGD PGGHG PGK1 PGLS PGM5 PGR PHB1 PHLDB1 PHPT1 PHYHIP PI4KA PIEZO1 PIGQ PIGT PIGU PIH1D1 PIN1 PINK1 PIP5K1C PITPNA PKD1 PKDCC PKHD1L1 PKM PLAAT4 PLAT PLCE1 PLCG1 PLD3 PLEC PLEKHH3 PLEKHJ1 PLEKHO1 PLLP PLOD1 PLOD3 PLPP3 PLPPR2 PLS3 PLSCR3 PLTP PLVAP PMEPA1 PMP22 PMVK PNKD PNMA8A PNPLA7 PODXL POGK POLD2 POLD4 POLDIP3 POLE4 POLR1A POLR2A POLR2E POLR2F POLR2G POLR2I POLR2J POLR2L POMGNT2 POMP POR POSTN PPDPF PPIA PPIB PPM1A PPM1G PPP1CA PPP1CC PPP1R12C PPP1R14A PPP1R14B PPP1R15A PPP2CA PPP2R1A PPP2R2C PPP2R3B PPP5C PRAF2 PRCP PRDX1 PRDX2 PRDX4 PRDX5 PRDX6 PRELID1 PRICKLE2 PRKACA PRKAR1A PRKAR1B PRKCSH PRKX PRMT1 PRMT2IP PRMT5 PRPF19 PRPF6 PRPF8 PRRC2A PRRC2B PRRX1 PRSS23 PSAP PSD PSD3 PSENEN PSKH1 PSMA1 PSMA2 PSMA7 PSMB1 PSMB2 PSMB3 PSMB4 PSMB5 PSMB6 PSMB7 PSMC1 PSMC3 PSMC4 PSMC5 PSMD13 PSMD2 PSMD3 PSMD8 PSME1 PSME2 PSME4 PTBP1 PTCH1 PTCH2 PTGDS PTGES2 PTGES3 PTGFRN PTGIS PTMA PTMS PTOV1 PTP4A2 PTPA PTRH1 PTTG1IP PUF60 PWWP3A PXK PYCR1 PYCR2 PYGB PYURF QSOX1 R3HCC1 R3HDM4 RAB11FIP2 RAB1A RAB1B RAB31 RAB34 RAB3IL1 RAB5B RAB5C RAB7A RABAC1 RABEP1 RABL6 RACK1 RAD23A RAD23B RAI1 RAI14 RALY RAMP1 RAMP3 RAN RANBP1 RAP1B RARA RARRES2 RASD1 RASSF2 RBBP7 RBFOX2 RBM10 RBM3 RBM4 RBM42 RBP1 RBP7 RBX1 RCN1 REEP3 RELA RERE REX1BD REXO2 RFLNA RFTN1 RFX5 RFXANK RGL2 RGMA RGS12 RHBDD2 RHOA RHOB RHOC RHOF RHOG RHOT2 RIPOR3 RNASE1 RNASEH2C RNASEK RNASET2 RNF11 RNF167 RNF181 RNF187 RNF207 RNF220 RNF40 RNF7 RNH1 RNPEP ROMO1 ROR2 RORB RPL10 RPL10A RPL11 RPL12 RPL13 RPL13A RPL15 RPL17 RPL18 RPL18A RPL19 RPL21 RPL22 RPL23 RPL23A RPL24 RPL26 RPL26L1 RPL27 RPL27A RPL28 RPL29 RPL3 RPL30 RPL31 RPL32 RPL34 RPL35 RPL35A RPL36 RPL36A RPL36AL RPL37 RPL37A RPL38 RPL39 RPL4 RPL41 RPL5 RPL6 RPL7 RPL7A RPL8 RPL9 RPLP0 RPLP1 RPLP2 RPN1 RPN2 RPP21 RPRM RPS10 RPS11 RPS12 RPS13 RPS14 RPS15 RPS15A RPS16 RPS17 RPS18 RPS19 RPS19BP1 RPS2 RPS20 RPS21 RPS23 RPS24 RPS25 RPS26 RPS27 RPS27A RPS27L RPS28 RPS29 RPS3 RPS3A RPS4X RPS5 RPS6 RPS6KA2 RPS6KA4 RPS7 RPS8 RPS9 RPSA RRAGA RRAS RRBP1 RRP7A RSPO1 RSU1 RTCB RTF2 RTL8C RTRAF RUSF1 RUVBL2 RWDD1 RXRB RYBP S100A11 S100A4 S100A6 SAFB SAMD11 SAR1A SARAF SARS2 SAT1 SBF1 SCAND1 SCAP SCARA3 SCARB1 SCARF2 SCD5 SCGB1D2 SCGB3A1 SCRIB SCUBE2 SCYL1 SDC2 SDC3 SDC4 SDF2L1 SDF4 SDK1 SDK2 SEC13 SEC24C SEC24D SEC31A SEC61A1 SEC61B SEC61G SELENBP1 SELENOF SELENOH SELENOM SELENON SELENOO SELENOW SEM1 SEMA3B SEMA5A SEPTIN2 SEPTIN7 SEPTIN9 SERF2 SERP1 SERPINA1 SERPINB6 SERPINF1 SERPING1 SERPINH1 SERTAD3 SET SETD1A SETD7 SEZ6L2 SF1 SF3A1 SF3B2 SF3B5 SFPQ SFRP1 SFRP4 SGCA SGCB SGTA SH3BGRL SH3BGRL3 SH3GL1 SH3PXD2A SHANK2 SHC1 SHC2 SHISA5 SIL1 SIN3B SIVA1 SIX5 SKP1 SLBP SLC15A2 SLC16A9 SLC1A4 SLC25A11 SLC25A3 SLC25A35 SLC25A5 SLC25A6 SLC2A1 SLC35B2 SLC35F6 SLC35H1 SLC38A10 SLC39A13 SLC39A6 SLC39A7 SLC47A1 SLC48A1 SLC66A2 SLC7A1 SLCO2A1 SLIRP SLIT3 SLPI SMAD3 SMAD4 SMAD5 SMARCB1 SMARCD3 SMARCE1 SMC1A SMDT1 SMIM12 SMIM26 SMIM7 SMO SMPD1 SMPD4 SMTN SNAP47 SNAPC2 SND1 SNED1 SNF8 SNRK SNRNP70 SNRPB SNRPC SNRPD1 SNRPD2 SNRPE SNRPG SNTA1 SNU13 SNX1 SNX17 SNX18 SNX3 SOCS2 SOD1 SOD3 SORL1 SOX4 SP3 SPARC SPARCL1 SPATA20 SPATS2L SPCS1 SPCS2 SPCS3 SPEG SPG7 SPINT2 SPON1 SPON2 SPPL2A SPPL2B SPTAN1 SPTLC1 SQSTM1 SRF SRM SRP14 SRP9 SRPRA SRPRB SRPX SRRT SRSF2 SRSF3 SRSF7 SRSF9 SSBP3 SSBP4 SSNA1 SSR1 SSR2 SSR3 SSR4 SSRP1 ST13 STARD7 STIP1 STK11 STMN3 STOM STRA6 STT3B STUB1 STX5 SUB1 SUFU SULF2 SUMF1 SUMO2 SUN1 SUPT6H SURF1 SURF4 SYDE1 SYMPK SYNCRIP SYNGR1 SYNGR2 SYNPO2 SYPL1 SYTL4 SYVN1 SZRD1 TACC1 TADA3 TAF10 TAF6 TAF7 TAFA5 TAGLN TAGLN2 TAPBP TAPBPL TARDBP TAX1BP3 TBC1D1 TBC1D9B TBCB TBL1X TCEAL4 TCEAL9 TCF12 TCF25 TCN2 TEAD1 TEK TERF2IP TESK1 TEX264 TFPI TGFB1I1 TGFB3 TGM2 THAP3 THNSL2 THRA THSD4 THY1 TIMM13 TIMM17B TIMM50 TIMM8B TIMP1 TIMP2 TINAGL1 TJP1 TKT TLE3 TLE5 TLN1 TM4SF1 TM9SF1 TM9SF2 TM9SF3 TMA7 TMBIM4 TMED1 TMED10 TMED2 TMED7 TMED9 TMEM106C TMEM109 TMEM119 TMEM120B TMEM132A TMEM147 TMEM158 TMEM160 TMEM161A TMEM167A TMEM179B TMEM200B TMEM205 TMEM208 TMEM214 TMEM248 TMEM256 TMEM258 TMEM259 TMEM45A TMEM47 TMEM54 TMEM8B TMEM9 TMEM98 TMSB10 TMX2 TNFRSF1B TNFSF12 TNIP1 TOMM22 TOMM40 TOMM5 TOMM6 TOMM7 TOP2B TOR1AIP2 TOR3A TP53 TP53INP2 TPD52L1 TPGS1 TPI1 TPM1 TPM2 TPM3 TPM4 TPPP3 TPRA1 TPRG1L TPT1 TRA2B TRAF7 TRAM1 TRAPPC2L TRAPPC5 TRH TRIB2 TRIM27 TRIM28 TRIM47 TRIOBP TRIP6 TRIR TRMT112 TSKU TSLIG3A TSPAN31 TSPAN4 TSPO TSPYL1 TSR3 TSSC4 TST TTC22 TUBA1A TUBA1B TUBB TUBB4B TUBB6 TUBGCP6 TUFM TUNAR TUSC2 TUT4 TWIST2 TXLNA TXN TXN2 TXNDC5 TXNL4A TYMP UBA1 UBA52 UBALD1 UBB UBC UBE2D3 UBE2G2 UBE2I UBE2J2 UBE2L6 UBE2M UBE2S UBE2Z UBL3 UBL5 UBQLN4 UBTF UBXN1 UBXN6 UFC1 UNC119 UQCC2 UQCC5 UQCR10 UQCR11 UQCRC1 UQCRFS1 UQCRH UQCRQ UROD UROS USF2 USP11 USP22 USP5 VAMP2 VAMP3 VAMP5 VARS1 VAV2 VCAN VCL VCP VEGFA VEGFB VEZF1 VGLL4 VIM VKORC1 VOPP1 VPS16 VPS25 VPS28 VPS51 VSIR VSTM4 WASHC1 WASHC2A WBP1 WDR1 WDR13 WDR46 WDR81 WDR83OS WDR86 WFDC1 WFS1 WIZ WNT2 WNT4 WNT5A WTIP WWTR1 XBP1 XPO1 XRCC5 XRCC6 YAP1 YBX1 YIF1A YIF1B YIPF3 YWHAB YWHAQ YWHAZ ZBTB38 ZCCHC12 ZCCHC24 ZDHHC8 ZER1 ZFAND2B ZFP36 ZFP36L1 ZFTRAF1 ZMIZ1 ZMIZ2 ZNF185 ZNF217 ZNF219 ZNF32 ZNF358 ZNF428 ZNF444 ZNF516 ZNF532 ZNF580 ZNF598 ZNF703 ZNF704 ZNF771 ZNHIT1 ZYX

Column: ADVS-12-2411752-s001.xlsx-Data_S12-Data_S12_DEGs_in_CNN1_stromal_ecotypes_Invaginate_env_vs_UM_niche
Genes (387): A2M ABCB8 ACKR1 ACSL5 ACTA2 ACTB ADCK2 ADIRF ADRA2C AFAP1L2 AKNA AKR7A2 ANK2 ANXA5 ANXA6 APBB1 APCDD1 APOC1 APRT ARHGDIA ARHGEF3 ARL6IP4 ARPC4 ASIC2 ATP6V0B ATP6V0D1 AURKAIP1 BBLN BMP1 BNC2 BSG BST2 C11orf96 C12orf57 C17orf58 C2CD4C CA12 CALM3 CALR CAVIN1 CAVIN3 CCDC167 CCDC74B CCDC80 CCN4 CCN5 CCT7 CD151 CD24 CD36 CD63 CD81 CDC37 CDC42EP3 CENPB CFL1 CHD3 CHLSN CHPF CHRDL2 CKB CLCN7 CLEC11A CLU CNN1 COL12A1 COL16A1 COL18A1 COL1A1 COL27A1 COL5A1 COL6A2 COX5B COX8A CPXM1 CRABP2 CREB3 CSRP1 CST3 CTSD CTXN1 CUEDC1 CUTA CUX1 CXCL12 CYB5R3 CYC1 DBN1 DDAH2 DDT DDX5 DENND2B DES DHX30 DNAJA1 DNPH1 DST DYNLL2 ECM1 ECRG4 EDF1 EEF1G EFEMP2 EHBP1L1 EIF4A1 EIF6 ELOB EMILIN1 EMX2 ENO1 EPHB4 F10 FAAP20 FADS2 FAU FBLN1 FBLN2 FBXL22 FBXW5 FHL2 FIS1 FKBP10 FKBP4 FLNA FLNC FUS GADD45G GAL3ST3 GAPDH GAS6 GJA1 GJC1 GNB2 GNLY GPAA1 GSTP1 GUK1 H2AJ HLA-A HLA-B HLA-C HLA-DRB5 HM13 HMCN2 HMGN2 HPCAL1 HSPA1A HSPA1B HSPA2 HSPA5 HSPA8 HSPB1 HSPB7 HSPG2 IFI27 IFITM2 IFITM3 IGFBP3 IGFBP4 IGFBP5 IHH IL17RB IL20RA IQGAP1 IRAG1 ISLR ISOC1 ITM2B ITM2C ITPK1 JMJD8 KCNK6 KRT18 KRT19 LAMA4 LAMTOR4 LAPTM4A LGALS1 LGALS3BP LIMS2 LMNA LONRF2 LRRC26 LRRFIP2 LSM7 LTBP1 LTBP2 LTBP3 LY6E MAGED1 MAGED2 MAP1LC3A MAP7D1 MASP1 MDH2 MDK MEIS3 MFGE8 MIF MME MMP11 MPRIP MRGPRF MRPL12 MRPL28 MRPL52 MTSS2 MXD4 MYDGF MYH11 MYL6 MYL9 MYLK MZT2A MZT2B NAA10 NAA38 NAXE NBL1 NCOR2 NDUFA11 NDUFA13 NDUFAF8 NDUFB2 NDUFB7 NDUFS8 NENF NME2 NOSIP NRBP1 NRXN2 NT5E OAF OLFML3 OSR1 OSR2 P3H3 P4HB PBX1 PCSK1N PDGFRA PDLIM7 PEG10 PENK PFN1 PGBD5 PGR PHLDB1 PHPT1 PIGT PKDCC PKHD1L1 PKM PLCE1 PLD3 PLEC PMEPA1 POLR2A POLR2L POSTN PPDPF PPP1R14A PPP1R14B PPP2R2C PRDX1 PRDX2 PRDX5 PREB PRICKLE2 PSAP PSD PSMB3 PSMB6 PSME1 PSME4 PTGES2 PTMS PTPA PUF60 RABAC1 RAI14 RAMP1 RARRES2 RASD1 RBP1 RCN1 RFLNA RHOB RNASET2 RNF181 ROMO1 RORB RPL10 RPL10A RPL13 RPL13A RPL15 RPL18 RPL18A RPL28 RPL3 RPL35 RPL36 RPL41 RPL8 RPLP0 RPLP1 RPLP2 RPRM RPS10 RPS11 RPS12 RPS14 RPS15 RPS16 RPS17 RPS19 RPS21 RPS26 RPS27 RPS28 RPS3 RPS5 RPS6KA2 RPS6KA4 RPS9 RPSA RSPO1 S100A6 SAT1 SCAND1 SCARA3 SCGB1D2 SCGB2A1 SCUBE2 SEC61A1 SELENOM SELENOO SELENOW SEMA5A SERF2 SERPINH1 SFRP1 SFRP4 SLC15A2 SLC25A6 SLC39A6 SMTN SNX18 SPEG SPON2 SSR3 SSR4 STIP1 SULF2 TAGLN TAX1BP3 TCEAL4 TFPI TGFB1I1 THY1 TIMM13 TIMP1 TMEM120B TMSB10 TPI1 TPM1 TPM2 TPM4 TRAPPC5 TRIOBP TUBA1A TUBA1B TUBB TUBB2B UBB UBC UBL5 UQCR11 UQCRQ VCAN VKORC1 WDR18 ZCCHC12 ZFP36L1 ZNF185 ZNF219

Column: ADVS-12-2411752-s001.xlsx-Data_S13-Data_S13_DEGs_in_endothelial_ecotypes_Invaginate_env_vs_UM_niche
Genes (273): ACTA2 ACTB ACTG1 ANXA5 APRT ARHGDIA ASIC2 ATP5F1E ATP5ME ATP6V0C B2M BCAM BEX3 C11orf96 C12orf57 C17orf58 C3 CA12 CALR CANX CCDC80 CCN1 CD36 CD63 CD74 CD81 CHRDL2 CLEC11A CLU COL12A1 COL15A1 COL16A1 COL1A1 COL27A1 COL5A1 COL6A2 COPE COX4I1 COX6A1 COX6B1 CPXM1 CUX1 CYB5R3 CYP1B1 DDX5 DUSP1 ECM1 EEF1A1 EEF1G EGR1 EIF3G EIF3K EIF4A1 EMID1 EMILIN1 EPDR1 FADS2 FHL2 FLNA FLNC FOS FOSB GAPDH GAS6 GSTP1 HLA-A HLA-B HLA-C HLA-DRB1 HLA-DRB5 HMGN2 HNRNPA1 HPCAL1 HSP90B1 HSPA1A HSPA1B HSPA5 HSPA8 HSPB1 HSPG2 ID1 ID3 IFI27 IFI6 IFITM2 IFITM3 IGF1 IGFBP4 IGFBP5 IHH IL17RB IRAG1 IRS1 ITM2B ITM2C ITPK1 JUN JUND KDELR2 KRT19 LAMA4 LAPTM4A LAPTM4B LBR LGALS1 LGALS3BP LMNA LRRC26 LY6E MAGED1 MANF MARCKSL1 MDK MED24 MIF MMP11 MRGPRF MYH9 MYL6 MYL6B MYL9 MZT2B NBL1 NDUFA13 NDUFB11 NDUFS4 NDUFS6 NENF NFE2L1 NHERF1 NME2 NOTCH1 OAF OAZ1 OLFM1 OVGP1 P4HB PALLD PBX1 PCOLCE PDLIM7 PFN1 PGBD5 PGR PIGT PKDCC PKHD1L1 PKM PMEPA1 PODXL POLR2K PORCN PPIA PPP2R2C PRDX2 PRDX5 PRSS23 PSAP PSME2 PTCH1 PTGDS PTMA PTMS RAMP3 RBX1 RCN1 RGMA RHOB RNASEK ROMO1 RPL10 RPL10A RPL12 RPL13 RPL13A RPL15 RPL17 RPL18 RPL18A RPL19 RPL26 RPL27 RPL27A RPL28 RPL3 RPL32 RPL34 RPL35 RPL36 RPL36A RPL37 RPL37A RPL38 RPL41 RPL7 RPL8 RPL9 RPLP0 RPLP1 RPLP2 RPS10 RPS11 RPS12 RPS13 RPS14 RPS15 RPS15A RPS16 RPS17 RPS18 RPS19 RPS21 RPS24 RPS25 RPS27 RPS27A RPS28 RPS29 RPS3 RPS3A RPS5 RPS6 RPS6KA4 RPS7 RPS8 RPS9 RPSA SCGB1D2 SDK2 SEC61A1 SEC61B SELENOM SERF2 SERPINH1 SFRP1 SFRP4 SLC15A2 SLC1A4 SLC25A6 SLC47A1 SLC7A1 SLPI SMTN SPARC SSR3 SSR4 SULF2 SURF4 TAX1BP3 THY1 TIMP1 TMA7 TMED10 TMEM120B TMEM214 TPI1 TPM3 TPM4 TRH TUBA1A TUBA1B TUBB TUBB4B UBB UBC UBL5 UQCR11 UQCRQ VCAN VIM ZCCHC24 ZFP36 ZFP36L1

Column: ADVS-12-2411752-s001.xlsx-Data_S14-Data_S14_DEGs_in_DES_SMC_ecotypes_Invaginate_env_vs_UM_niche
Genes (96): ADRA2C AGTR2 ASIC2 CA12 CALR CCDC167 CCDC80 CCN2 CD24 CFD CFL1 CHRDL1 CHRDL2 CLU COL16A1 COL1A1 COL27A1 COL5A1 CPXM1 CXCL12 DCN DES DST ECRG4 EEIG1 GADD45G GAL3ST3 GAPDH GAS6 GLB1L2 HPCAL1 HSPA1B IGFBP2 IGFBP4 IGFBP5 IGFBP6 IRAG1 ISOC1 ITM2C ITPK1 KCNF1 KCNG1 KCNIP4 KCNK6 KRT19 LAMA4 LONRF2 LTBP2 LY6E MASP1 MDK MMP11 MYL6 MYL9 NBL1 NCAM1 NDRG1 NFE2L1 NRIP1 NRP1 NT5DC3 PBX1 PEMT PGR PKDCC POSTN PPP2R2C PRELP PSD RASD1 RIPOR3 RPL28 RPL3 RPL36 RPLP0 RPLP1 RPRM RPS12 RPS21 RPS26 RPS28 RPS6 RPS6KA4 RPS9 SCARA3 SCGB1D2 SFRP1 SFRP4 SPARCL1 SYNPO2 THY1 TMEM120B TUBA1A TXN ZNF185 ZNF219
